Paper: PMC6719529
Gene lists read by software from the paper's tables and supplementary files (Rummagene). Names were converted to human gene symbols, whatever the organism studied; row order is not kept.

Column: bonejointres-08-397.nxml--CD_marker
Caption: group, regardless of tissue source. Mean CD marker expressions (sd 1) are outlined in **Table I**  Mean cluster differentiation (CD) marker expression (sd 1)JuvenileCD29CD90CD106CD146CD34CD45AdultOvarectomized
Genes (6): CD34 ITGB1 MCAM PTPRC THY1 VCAM1
